Gene lists read by software from the paper's tables and supplementary files (Rummagene). Names were converted to human gene symbols, whatever the organism studied; row order is not kept.

Genes (8): DLG1 DLG3 DLG4 GIPC2 LNX1 MAGI1 NHERF4 SNTB2
Column: pcbi.1002429.s006.xlsx-disordered_res_txt-Protein
Caption: from the C-terminus are often found in other PDZ-ligand X-ray structures (see examples in **Table S2**)  Examples of PDZ structures in complex with ligands with unresolved residues between position −4 and −7.(XLSX)  Click here for additional data file

Genes (141): AFDN AHNAK AHNAK2 APBA1 APBA2 APBA3 ARHGAP21 ARHGEF11 ARHGEF12 CASK CNKSR1 CNKSR2 CNKSR3 CYTIP DEPTOR DLG1 DLG2 DLG3 DLG4 DLG5 DVL1 DVL2 DVL3 ERBIN FRMPD1 FRMPD2 FRMPD3 FRMPD4 GIPC1 GIPC2 GIPC3 GOPC GRID2IP GRIP1 GRIP2 HTRA1 HTRA2 HTRA3 HTRA4 IL16 LDB3 LIMK1 LIMK2 LIN7A LIN7B LIN7C LMO7 LNX1 LNX2 LRRC7 MAGI1 MAGI2 MAGI3 MAGIX MAST1 MAST2 MAST3 MAST4 MPDZ MPP1 MPP2 MPP3 MPP4 MPP7 MYO18A NHERF1 NHERF2 NHERF4 NOS1 PALS1 PARD3 PARD3B PARD6A PARD6B PARD6G PATJ PDLIM1 PDLIM2 PDLIM3 PDLIM4 PDLIM5 PDLIM7 PDZD11 PDZD2 PDZD4 PDZD7 PDZD8 PDZD9 PDZK1 PDZRN3 PDZRN4 PICK1 PPP1R9A PPP1R9B PREX1 PREX2 PRX PTPN13 PTPN3 PTPN4 RADIL RAPGEF2 RAPGEF6 RGS12 RGS3 RHPN1 RHPN2 RIMS1 RIMS2 SCRIB SDCBP SDCBP2 SHANK1 SHANK2 SHANK3 SHROOM2 SHROOM3 SHROOM4 SIPA1 SIPA1L1 SIPA1L2 SIPA1L3 SNTA1 SNTB1 SNTB2 SNTG1 SNTG2 SNX27 STXBP4 SYNJ2BP SYNPO2 SYNPO2L TAMALIN TAX1BP3 TIAM1 TIAM2 TJP1 TJP2 TJP3 USH1C WHRN
Column: pcbi.1002429.s007.xlsx-HumanPDZalignment_txt-Protein
Caption: unconventional PDZ domains. This resulted in a total number of 258 PDZ domains (see **Table S3**)  Manually curated multiple sequence alignment of the 258 human PDZ domains used in this work.(XLSX)  Click here for additional data file

Paper: PMC3297566
